Paper: PMC12052996
Gene lists read by software from the paper's tables and supplementary files (Rummagene). Names were converted to human gene symbols, whatever the organism studied; row order is not kept.

Column: 41598_2025_99965_MOESM1_ESM.pdf-5-Unnamed_0
Genes (5): MUTYH, TDG, UNG, OGG1, SMUG1

Column: 41598_2025_99965_MOESM1_ESM.pdf-6-Unnamed_0; 41598_2025_99965_MOESM1_ESM.pdf-7-Unnamed_0
Genes (11): MBD4, NEIL3, PNKP, APEX1, PARG, PARP2, NEIL2, APEX2, NTHL1, NEIL1, MPG

Column: 41598_2025_99965_MOESM1_ESM.pdf-10-Unnamed_0; 41598_2025_99965_MOESM1_ESM.pdf-11-Unnamed_0
Genes (7): XPC, PMS1, RAD23B, PMS2, MSH5, MSH4, MLH3

Column: 41598_2025_99965_MOESM1_ESM.pdf-12-Unnamed_0; 41598_2025_99965_MOESM1_ESM.pdf-13-Unnamed_0
Genes (16): RPA2, GTF2H4, ERCC2, RPA3, ERCC1, GTF2H1, DDB1, GTF2H5, XPA, RAD23A, GTF2H3, ERCC5, DDB2, GTF2H2, RPA1, CETN2

Column: 41598_2025_99965_MOESM1_ESM.pdf-14-Unnamed_0; 41598_2025_99965_MOESM1_ESM.pdf-16-Unnamed_0
Genes (8): INO80, UVSSA, ERCC3, ERCC4, XAB2, TCEA1, ERCC6, ERCC8

Column: 41598_2025_99965_MOESM1_ESM.pdf-17-Unnamed_0; 41598_2025_99965_MOESM1_ESM.pdf-18-Unnamed_0
Genes (11): RAD51B, SWI5, XRCC2, SEM1, BARD1, DMC1, SPIDR, XRCC3, RAD51, RAD51D, BRCA1

Column: 41598_2025_99965_MOESM1_ESM.pdf-19-Unnamed_0; 41598_2025_99965_MOESM1_ESM.pdf-20-Unnamed_0
Genes (11): PPP4R2, RAD50, RTEL1, BLM, SLX1B, SLX1A, GEN1, PPP4C, RBBP8, NBN, RMI1

Column: 41598_2025_99965_MOESM1_ESM.pdf-21-Unnamed_0; 41598_2025_99965_MOESM1_ESM.pdf-22-Unnamed_0
Genes (9): RMI2, SWSAP1, HELQ, ATM, WRN, RECQL4, TOP3A, NABP2, PARPBP

Column: 41598_2025_99965_MOESM1_ESM.pdf-23-Unnamed_0; 41598_2025_99965_MOESM1_ESM.pdf-24-Unnamed_0
Genes (8): RAD52, BRCA2, BRIP1, RAD54L, ZSWIM7, SMC6, SMC5, RAD54B

Column: 41598_2025_99965_MOESM1_ESM.pdf-25-Unnamed_0; 41598_2025_99965_MOESM1_ESM.pdf-26-Unnamed_0
Genes (6): SLX4, EME2, EME1, RAD51C, PALB2, MUS81

Column: 41598_2025_99965_MOESM1_ESM.pdf-27-Unnamed_0; 41598_2025_99965_MOESM1_ESM.pdf-28-Unnamed_0
Genes (12): FANCI, FANCF, FANCM, FANCA, FANCC, FANCB, FANCE, FAAP20, FAAP24, FANCD2, FANCL, FANCG

Column: 41598_2025_99965_MOESM1_ESM.pdf-29-Unnamed_0
Genes (8): UBE2T, XRCC4, PRKDC, XRCC5, FAN1, FAAP100, XRCC6, LIG4

Column: 41598_2025_99965_MOESM1_ESM.pdf-31-Unnamed_0
Genes (5): XRCC4, XRCC5, PRKDC, XRCC6, LIG4

Column: 41598_2025_99965_MOESM1_ESM.pdf-32-Unnamed_0; 41598_2025_99965_MOESM1_ESM.pdf-33-Unnamed_0
Genes (11): DNTT, NHEJ1, HMGB2, PARP3, POLM, HMCES, RNF168, DCLRE1A, DCLRE1C, APLF, DCLRE1B

Column: 41598_2025_99965_MOESM1_ESM.pdf-34-Unnamed_0
Genes (7): DUT, NUDT15, DNPH1, TDP2, RRM2B, NUDT1, TDP1

Column: 41598_2025_99965_MOESM1_ESM.pdf-36-Unnamed_0
Genes (5): DUT, NUDT15, NUDT1, DNPH1, RRM2B

Column: 41598_2025_99965_MOESM1_ESM.pdf-37-Unnamed_0
Genes (10): POLD3, POLD1, POLD4, POLD2, NUDT18, POLA1, POLB, POLE3, POLE, POLE2

Column: 41598_2025_99965_MOESM1_ESM.pdf-38-Unnamed_0
Genes (9): POLB, POLD3, POLD4, POLE2, POLE3, POLD2, POLE, POLD1, POLA1

Column: 41598_2025_99965_MOESM1_ESM.pdf-40-Unnamed_0; 41598_2025_99965_MOESM1_ESM.pdf-41-Unnamed_0
Genes (11): POLN, POLG, POLK, REV1, POLL, POLQ, REV3L, POLH, POLE4, MAD2L2, POLI

Column: 41598_2025_99965_MOESM1_ESM.pdf-42-Genes_name
Genes (10): APTX, TREX2, PLRG1, EXO1, FEN1, TREX1, ENDOV, BCAS2, DNA2, EXO5

Column: 41598_2025_99965_MOESM1_ESM.pdf-43-Unnamed_0
Genes (9): SMARCAD1, ATRX, SMARCA4, SPO11, NMNAT1, CHAF1A, SETMAR, H2AX, TYMS

Column: 41598_2025_99965_MOESM1_ESM.pdf-44-Unnamed_0
Genes (6): ATRX, SETMAR, SMARCAD1, SMARCA4, CHAF1A, H2AX

Column: 41598_2025_99965_MOESM1_ESM.pdf-46-Unnamed_0
Genes (9): UBE2N, RNF8, SMARCC1, SOX4, USP1, WDR48, RNF4, UBE2V2, PER1

Column: 41598_2025_99965_MOESM1_ESM.pdf-48-Unnamed_0
Genes (6): UBE2V2, WDR48, RNF8, RNF4, USP1, UBE2N

Column: 41598_2025_99965_MOESM1_ESM.pdf-49-Unnamed_0; 41598_2025_99965_MOESM1_ESM.pdf-50-Unnamed_0
Genes (7): RBX1, UBE2A, RAD18, HERC2, HLTF, SHPRH, UBE2B

Column: 41598_2025_99965_MOESM1_ESM.pdf-51-Unnamed_0; 41598_2025_99965_MOESM1_ESM.pdf-52-Unnamed_0
Genes (10): SHLD1, PDS5B, RECQL, RECQL5, HFM1, MMS19, UIMC1, KAT5, PARP4, PAXIP1

Column: 41598_2025_99965_MOESM1_ESM.pdf-53-Unnamed_0; 41598_2025_99965_MOESM1_ESM.pdf-54-Unnamed_0
Genes (5): PARP1, MRE11, SHLD2, LIG3, XRCC1

Column: 41598_2025_99965_MOESM1_ESM.pdf-55-Unnamed_0; 41598_2025_99965_MOESM1_ESM.pdf-56-Unnamed_0
Genes (5): PCNA, RAD9A, TOPBP1, PRPF19, LIG1

Column: 41598_2025_99965_MOESM1_ESM.pdf-61-Unnamed_0; 41598_2025_99965_MOESM1_ESM.pdf-62-Unnamed_0
Genes (7): AEN, ALKBH1, PTEN, RIF1, RFC1, RFC2, CLK2

Column: 41598_2025_99965_MOESM1_ESM.pdf-66-Genes_name
Genes (8): H2AX, CUL3, CDC25B, CDC5L, CDC25A, CDC25C, MNAT1, CUL5

Column: 41598_2025_99965_MOESM1_ESM.pdf-67-Unnamed_0; 41598_2025_99965_MOESM1_ESM.pdf-68-Unnamed_0
Genes (11): GADD45G, ABRAXAS1, TTK, RAD9B, RPA4, CHEK2, WEE1, PLK3, MDC1, BRCC3, TELO2

Column: 41598_2025_99965_MOESM1_ESM.pdf-69-Unnamed_0; 41598_2025_99965_MOESM1_ESM.pdf-70-Unnamed_0
Genes (10): ATR, CDK7, RAD17, MPLKIP, RAD9A, ATRIP, RAD1, CHEK1, CUL4A, CCNH

Column: 41598_2025_99965_MOESM1_ESM.pdf-84-Unnamed_1; 41598_2025_99965_MOESM1_ESM.pdf-88-Unnamed_1
Genes (7): TGFBR1, CXCR4, KLRC1, CD48, IL6R, ADORA2A, CSF1R

Column: 41598_2025_99965_MOESM1_ESM.pdf-89-Unnamed_1; 41598_2025_99965_MOESM1_ESM.pdf-93-Unnamed_1
Genes (5): CD244, CD70, PDCD1LG2, CD40LG, TNFSF15

Column: 41598_2025_99965_MOESM1_ESM.pdf-116-Unnamed_1; 41598_2025_99965_MOESM1_ESM.pdf-118-Unnamed_1
Genes (7): B2M, TAP2, TAP1, CD96, RAET1E, LAG3, MICB

Column: 41598_2025_99965_MOESM1_ESM.pdf-119-NT5E
Genes (6): ENTPD1, CD160, IDO1, KDR, IL10RB, PVR

Column: 41598_2025_99965_MOESM1_ESM.pdf-122-Unnamed_1; 41598_2025_99965_MOESM1_ESM.pdf-123-Unnamed_1
Genes (5): HAVCR2, CD244, LGALS9, IL10RB, TGFB1

Column: 41598_2025_99965_MOESM1_ESM.pdf-126-Unnamed_1; 41598_2025_99965_MOESM1_ESM.pdf-127-Unnamed_1
Genes (7): IL6R, CSF1R, PVR, PTEN, STING1, STAT1, NT5E

Column: 41598_2025_99965_MOESM1_ESM.pdf-128-Unnamed_1; 41598_2025_99965_MOESM1_ESM.pdf-129-Unnamed_1
Genes (5): NT5E, IL6R, TGFB1, STING1, CD40
